Gene lists read by software from the paper's tables and supplementary files (Rummagene). Names were converted to human gene symbols, whatever the organism studied; row order is not kept.

Genes (15): SLCO1B1, PPIG, ABCB1, TPMT, DPYD, CACNA1S, VKORC1, BCHE, ESR1, UGT1A1, BRAF, ABL1, G6PD, RYR1, PGR
Column: jpm-10-00065.nxml--Genes
Caption: **Table 3**  Pharmacogenetics’ contributions for the most commonly found genesCYPHLAG6PDUGT1A1TPMTABCB1GSTSLCO1B1BCR-ABLDPYDIFNLVKORC1RYR1ESRBRAFPGRCACNA1SBCHE

Paper: PMC7564657
